Gene lists read by software from the paper's tables and supplementary files (Rummagene). Names were converted to human gene symbols, whatever the organism studied; row order is not kept.

Genes (32): TMEM196 MGAT2 CHI3L2 MMP9 KCNJ15 TREM1 SHISAL1 ADIRF DLX3 SFT2D3 SELE EVA1B BARX1 C10orf105 GJB2 LEF1 HAS1 FAM167A KCNJ6 ARL2BP CRTAC1 GABRA4 NDP SLCO2A1 STC1 HYI GPATCH4 PGAM2 SLC38A5 CP SPOCD1 NELFCD
Column: 12276_2024_1183_MOESM1_ESM.pdf-0-AccID

Paper: PMC10985099
